Paper: PMC7874919
Source: Rummagene, which extracts columns of genes from supplementary tables. Genes are given as human symbols even where the study used another organism, and not in the table's order.

Column: main.nxml--Drug_Targets
Caption: family A G protein-coupled receptor, phosphodiesterase, oxidoreductase, transferase DNA polymerase alpha subunit transferase, etc. (**Table 3**)  Predicted drug targets for Indinavir, Sorivudine Cidofovir and DarunavirMultidrug and toxin extrusion protein 1SLC47A2TACR2RENThymidine kinase, cytosolicCDATK2Thymidine phosphorylaseHPRT1PNPCathepsin DCYP3A4CFD
Genes (9): CDA, CFD, CYP3A4, HPRT1, PNP, REN, SLC47A2, TACR2, TK2
